Paper: PMC9218818
Gene lists read by software from the paper's tables and supplementary files (Rummagene). Names were converted to human gene symbols, whatever the organism studied; row order is not kept.

Column: Data_Sheet_2.xlsx-Table_S4-Unnamed_0; Data_Sheet_2.xlsx-Table_S6-Unnamed_0
Caption: these criteria to the white light data revealed 2,438 genes displaying a circadian rhythm (**Supplementary Table 1**)  Click here for additional data file
Genes (6): ELF3, ELF4, PRR5, PRR7, PRR9, TRNT1
